Paper: PMC3880438
Gene lists read by software from the paper's tables and supplementary files (Rummagene). Names were converted to human gene symbols, whatever the organism studied; row order is not kept.

Column: bcj201355a.nxml--Gene_name
Caption: p.Thr618Ile mutation, we validated mutations in U2AF1, TET2, LUC7L2 and ASXL1 (Figure 1a and **Table 1**)  Description of validated mutations in the CNL patientASXL1LUC7L2TET2U2AF1CSF3R
Genes (5): ASXL1 CSF3R LUC7L2 TET2 U2AF1
